Paper: PMC8911141
Gene lists read by software from the paper's tables and supplementary files (Rummagene). Names were converted to human gene symbols, whatever the organism studied; row order is not kept.

Column: jcm-11-01272.nxml--Unnamed_0
Caption: **Table 2**  Concentrations (pg/mL) of cytokines and growth factors at time 0 h and 96 hIL-1βIL-1RaIL-6TNF-αMMP-1MMP-3MMP-13VEGF
Genes (5): MMP3, IL6, MMP13, IL6R, VEGFA
